Source: Rummagene, which extracts columns of genes from supplementary tables. Genes are given as human symbols even where the study used another organism, and not in the table's order.

Genes (5): ARL1, CLDN23, FGB, KRT12, SLC66A2
Column: pone.0214791.s003.docx-0-Gene
Caption: Significant CpGs that are significant different between cases and controls, adjusting for parental myopic status.(DOCX)  Click here for additional data file

Paper: PMC6524791
